Gene lists read by software from the paper's tables and supplementary files (Rummagene). Names were converted to human gene symbols, whatever the organism studied; row order is not kept.

Genes (7): SREBF2, ABCA1, TBP, ABCG1, LPIN1, SCD, FASN
Column: main.nxml--Gene
Caption: was performed using Ssoadvanced (Bio-Rad) in StepOnePlus (ABI). The list of primers is in **Table 1**  RT-PCR primersTBPSREBP1cFASNSCD1ABCA1ABCG1LPIN1SREBP2SREBP1CINSIG-2A

Paper: PMC8042401
